Paper: PMC13621432
Source: Rummagene, which extracts columns of genes from supplementary tables. Genes are given as human symbols even where the study used another organism, and not in the table's order.

Column: CAS-9999-0-s005.xlsx-Table_S7-Table_S7_154_genes_upregulated_in_Tex_cells_from_MELc1-3
Genes (147): ZFP36L2 PTPN7 CSF1 H1-4 SP110 FOS SARDH JUN SASH3 DUSP1 H1-2 TLE5 TADA3 ZFP36 PPP6R1 STAT1 CERS2 ZAP70 SUSD3 CSRNP1 CREBZF ARHGEF1 NSMCE3 IFI44L KLHDC7B SAMD9L OAS2 UBALD2 KDM6B CSNK1G2 NR4A1 IFI35 ANKRD13D GNAI2 DDIT4 ARRB2 TSEN54 SEL1L3 TRABD SHFL CAPN1 DDX60L SLC2A3 VSIR XAF1 SNX10 FMNL1 AKT1 NDUFV1 CASP1 ARHGAP30 CYTH4 BTG2 TAP1 TMEM35B OGFR DENND1C CMPK2 CCL4 TBC1D10C FOSB PARVG MIDN GIMAP4 TNFSF9 CCND3 PPP1CA TRIM22 CSK PARP9 TSC22D4 PABPN1 ARPC4 CORO1A FBXW5 JUND ZBP1 EIF2AK2 HOOK2 IFI44 KLF6 ARHGAP4 TBX21 PIM2 MTA2 SEMA7A MYO1G PARP10 RNF44 PPM1K ACAP1 RCSD1 JUNB FMNL3 RPS6KA1 DENND2D PSD4 CHKB NHERF1 IQSEC1 ZNF276 CYBC1 TPM4 PRKD2 ZFP36L1 IER2 HELZ2 IRF7 SLC2A4RG CD69 TRIM8 NFIL3 H1-10 RHOB SH2D3C JAML SH2D2A LGALS9 GPR68 USP18 UBA1 BIN2 FAM89B PTPN6 FLII ZNF683 RHOF NFKBIZ TEX14 TWF2 PFKL ZYX MX1 H1-3 SH3BP1 ABHD17A OAS1 OAS3 SPG11 NR4A2 HSH2D TRAF3IP3 PDLIM2 ARHGEF6 ISG15 DEF6 GSK3A
